Paper: PMC5698446
Gene lists read by software from the paper's tables and supplementary files (Rummagene). Names were converted to human gene symbols, whatever the organism studied; row order is not kept.

Column: 41598_2017_Article_15931.nxml--Antibody
Caption: expressed in ovaries whereas expression in testis decreased significantly over time (Fig. 1, Table **2**)  Statistical analysis of gene expression patterns: Expression differences between sexes and correlation with ageBipotential gonadWT1MaleSF1Sex differentiationSRYSOX8SOX9SOX10SOX17GLI1PTCH1AMHAMHR2ETV5WNT2BWNT4RSPO1FOXL2Germ cellsKITKITLGOCT-4LIN28GAGE10GAGE12BSteroidogenesisLHCGRPORSTARCYP11A1CYP17A1HSD3β1HSD3β2HSD17β3HSD17β7ER-α/β
Genes (7): AMH, CYP17A1, ETV5, GLI1, LIN28A, SOX9, WNT2B
